Gene lists read by software from the paper's tables and supplementary files (Rummagene). Names were converted to human gene symbols, whatever the organism studied; row order is not kept.

Genes (133): ZC3H7B, EIF4G2, IGF2BP3, EWSR1, SRSF7, RBM47, CAPRIN1, TNRC6A, GTF2F1, ELAVL3, PUM1, HNRNPA2B1, IGF2BP2, MOV10, CNBP, U2AF1, HNRNPM, ILF3, SAFB2, DKC1, MBNL2, YTHDC2, ALYREF, CBX7, HNRNPUL1, RBM27, DDX3X, FKBP4, EIF4A3, EIF3B, EIF4G1, TIA1, FMR1, FAM120A, TIAL1, AGO3, ZFP36, MSI1, PCBP2, AGO2, TARDBP, RBM5, PRPF8, RBM22, BCCIP, TARBP2, SF3A3, YTHDC1, EIF3A, U2AF2, AGO1, RTCB, CELF2, DHX9, KHSRP, GNL3, UPF1, KHDRBS1, XRN2, YWHAG, RBM10, PTBP1, NUMA1, LSM11, EIF3G, ADAR, NCBP3, TENT4B, NPM1, EIF4A1, RBM6, MBNL1, HNRNPD, DIS3L2, SLBP, SF3B4, KHDRBS3, YTHDF2, LARP4B, RANGAP1, IGF2BP1, RC3H1, SBDS, YTHDF1, AUH, NOP56, FBL, LARP7, SND1, TAF15, OBI1, HNRNPA1, SRSF9, LIN28B, FTO, VIM, ALKBH5, ZNF184, RO60, SMNDC1, LIN28A, AIFM1, PUM2, FXR2, TRA2A, RBM39, SRSF1, FUS, HNRNPC, CPSF6, HNRNPU, SLTM, BUD13, QKI, METTL3, AGO4, NOP58, RBFOX2, DICER1, SRSF3, KHDRBS2, EIF3D, MSI2, METTL14, CSTF2T, ELAVL1, ACIN1, HNRNPK, NONO, SRSF10, FXR1, HNRNPL, WTAP
Column: LSA-2022-01793_TableS2.xlsx-RBP_list-RBPs_used_in_this_study

Paper: PMC9971162
